Paper: PMC12094220
Gene lists read by software from the paper's tables and supplementary files (Rummagene). Names were converted to human gene symbols, whatever the organism studied; row order is not kept.

Column: HON-43-e70104-s001.docx-1-Differentially_expressed_gene
Genes (28): ADM, AQP9, BIRC3, CCL20, CCL4, CD83, COXFA4L3, CXCL10, CXCL3, CXCL8, DDIT4, DUSP2, EGR3, GADD45B, GEM, GPR183, HCAR3, IER3, IL10RA, IL1RN, METRNL, PHLDA1, PLAUR, PTGS2, PTX3, SERPINB2, SGK1, TNFAIP3
